Gene lists read by software from the paper's tables and supplementary files (Rummagene). Names were converted to human gene symbols, whatever the organism studied; row order is not kept.

Genes (6): CSF1 ID1 FKBP1A PDGFRB ACVR1 HPRT1
Column: JCP-234-10238.nxml--Ensemble_Gene_ID
Caption: were designed using Primer Express software, version 2.0 (Applied Biosystems, Foster City, CA; Table **1**)  Primers used for quantitative PCRENSG00000165704ENSG00000113721ENSG00000184371ENSG0000016493ENSG00000115170ENSG00000088832ENSG00000125968

Paper: PMC6587553
